Source: Rummagene, which extracts columns of genes from supplementary tables. Genes are given as human symbols even where the study used another organism, and not in the table's order.

Genes (23): BCR, PAX5, TAL1, BCL9, NOTCH1, BCL2, MYC, PDGFRA, TCF3, CDKN2A, FGFR1, RUNX1, ABL1, FOXP1, BCL7A, CCND3, BCL11B, JAK2, FCRL4, KMT2A, CCND1, TLX1, WWOX
Column: pgen.1010421.s015.xlsx-Figure_1B-Genes
Caption: Chromosomal translocation breakpoints in patients with lymphoid malignancies and frequency of occurrence of CpGs and cryptic nonamer at or near breakpoint regions.Excel files showing the chromosomal translocation breakpoints, cryptic nonamers and CpGs in patients with lymphoid malignancies and frequency of occurrence of CpGs and cryptic nonamer at or near translocation breakpoint regions. This dataset is related to Fig 1.(XLSX)  Click here for additional data file

Paper: PMC9595545
